Paper: PMC11711495 (part 5 of 8)
Source: Rummagene, which extracts columns of genes from supplementary tables. Genes are given as human symbols even where the study used another organism, and not in the table's order.

Column: 41467_2024_54715_MOESM5_ESM.xlsx-WM_Moderate_vs_NA-Gene_name
Genes (1747): QDPR, CYRIB, ELAVL4, ALDH6A1, STXBP5L, RAB40B, RAB11A, PMEPA1, LSM14A, NDRG1, CASKIN2, KCNMB4, AP1M1, GAP43, IDS, MAOB, PTPRF, FRMD5, IDH2, ATP1A2, MCRIP1, FTO, KCNIP4, TMEM205, FAM20C, RAB1A, SMARCA2, SYNM, NFE2L1, UBB, YWHAQ, EIF5B, NHP2, FXR2, PRRC2C, CABP1, ASIC2, SCAPER, UBE2B, RNH1, RPL21, CAPNS1, TLN2, SCCPDH, LGI4, PLEKHA5, PDCD6, FGF1, PPIB, ARL6IP5, CLDN5, BBS2, MT1X, AGPAT3, UBE2N, CALM3, BAIAP3, SOBP, RNF141, HNRNPA2B1, TERF2IP, NAPA, CNTN2, RPS21, PCM1, ENTPD6, LMNA, RPL35, BLCAP, SLAIN1, EVL, CAPRIN1, RBFOX1, JUN, AARS1, MBP, KIF21A, DDX17, DYNC1I2, HK1, SLC38A2, UQCRB, SPART, MAPRE3, SNTA1, GNAQ, CAMKK2, CYTH1, PRKCG, HERC1, ADAR, TBCA, NPC2, SLCO5A1, DNAJB2, ELL2, PGRMC1, GLTP, ERBB4, GNPTG, PPT1, KIRREL3, CHN1, DOC2A, COX14, HIP1, CD63, LAMTOR4, CASC3, MAP1LC3A, HNRNPC, TTC3, CDK5R2, GPC1, HHATL, BLOC1S1, RSF1, FTH1, GMFB, RAB3GAP1, RAB5B, AK1, CCNH, CNN3, UBA1, LY6E, ASPHD1, CCDC88A, CLPTM1, EPS15, PSMD8, SDHA, CAMKV, SH3BP5, ARF3, SNRPN, NUMA1, CAMTA1, WDR82, AURKAIP1, CAMSAP2, ATP6V1D, TP53INP2, RPS6KA2, KPNB1, PBXIP1, FRRS1L, LGALS1, IQCK, ATP13A2, PGM2L1, GSPT1, CIAO2B, TRPC4AP, APOE, DNAAF9, SYNGR2, SERF2, RALGDS, CDC34, EIF5, MVB12B, ZMYND11, ARHGEF2, RHOU, PPFIA3, SLC25A6, KBTBD11, CYRIA, P4HB, NRSN2, SLCO3A1, BCAS1, TACC1, NACA, RPL15, CDK18, RHOA, XIAP, CD9, ZEB2, MYRF, COX8A, SAP18, TAFA5, GAS7, CAMTA2, BLTP1, DOCK4, TSR2, C12orf76, PTPA, GSN, DDB1, PICALM, RPL7L1, CUX1, TMX2, VAMP2, HECW2, DPP10, LIFR, PFDN5, WASF2, ST8SIA3, FDFT1, HSPB1, CFL2, HSPB8, GDF1, PTBP2, KIAA1191, RPS9, MAPK9, KIAA1549L, CBX6, DNER, COPA, TMEM87A, PLLP, HDAC5, ATPAF1, SAMD8, MIGA1, DTNA, METRN, DAZAP2, ZNF24, ITGB4, AAMDC, MLLT6, RPLP1, MRPS26, BBOF1, TMBIM1, CSMD1, S100B, PRDX6, INPP5F, PCBP4, CDC42, USP7, ANKRD12, ADAM11, ZDHHC20, FSCN1, CPEB4, HACD3, FADS1, PIGQ, ANKRD10, RABGAP1, DGCR2, CRMP1, SLC27A1, TIMP3, TSC22D4, TAOK1, LARS1, CSNK1A1, PLA2G4C, NOVA1, RETREG1, LRRC7, NAV3, GIT1, SYN1, SRSF5, GOT2, GPRASP1, BTBD8, ADCY2, TUBB4B, P4HTM, UBXN6, GPS1, DDAH1, USP22, PSMD3, LMTK1, SON, C1orf198, FUS, ARHGDIG, SLC6A17, SYBU, LONRF2, PPP2R2C, WASF3, TUBA1A, TAGLN3, R3HDM2, BAG6, SUGP2, PRRC2B, RPSA, COX6B1, MEF2D, RPL22, PRR18, STUB1, PTPRJ, OSBPL1A, PBRM1, MAGED1, ELOVL1, HNRNPAB, EIF4B, UBE2Z, RPS20, SCN8A, CDC42BPB, MLC1, MAST4, TCFL5, GPR162, TSPYL4, ERI3, GRIA4, REX1BD, PTP4A2, EVI2A, APOL2, SYNE1, SSU72, CD81, C19orf53, RAC1, PAIP2B, SRSF11, OAZ1, CEBPB, SF3B5, CDK5R1, PREX1, SV2B, MT1M, KDSR, NDUFB4, PON2, HDAC11, COXFA4, BRSK1, YPEL3, SELENOM, DAAM2, TMBIM6, BRK1, NTRK2, SLC9A6, YY1, PNKD, CTNNA1, LAMP1, RPL37A, PRRT2, ATP2C1, RPL17-C18orf32, KTN1, HINT3, FKBP4, OLIG1, PAPOLA, IFI27L2, WASF1, RPS27L, DNAJC5, FMN2, PALM2AKAP2, PKM, FOXO3, NCOR2, IPCEF1, SYNGR3, MAFG, PCSK6, CLCN7, MTDH, VPS28, HEPACAM, STXBP1, PLPP3, TBCB, RAB11B, MT-ND6, B4GALNT4, IGSF8, CALM1, PPP1R14A, MRFAP1, PHLDB1, HSP90B1, CDK14, TRAPPC9, GNB2, RPLP2, PTGDS, SERINC3, PLIN3, SNN, DOCK9, SKP1, PPP1R12A, PDE2A, FYN, ZBTB4, SEC14L5, SPARC, SRP14, RPL10, PLEKHB2, ATP5MF, RIMS3, TCEA2, PTK2B, CSDE1, LDHA, AUTS2, RHBDD2, GHITM, GNAI2, TMEM63A, AIG1, ITPKB, PITPNC1, ETFB, ERP29, PACSIN1, RUSC2, COX7C, RTL8C, SGK3, KIDINS220, AGTPBP1, DCXR, ZMAT2, LGI3, CDC42SE2, CDC42BPA, SSR1, RER1, ALDH7A1, ZBTB18, CIRBP, TMEM59L, PFDN2, SPIN1, STX8, COPS6, NME1-NME2, LDHB, DYNC1LI2, GDI1, ARHGEF4, RPS2, CLTC, SNU13, FAU, ZNF428, RPS18, CD99L2, CYB5R3, ACADVL, RPS29, SPTBN4, RUFY3, THY1, ATP1B2, BIRC6, CXXC5, KCTD17, RBX1, PARP1, IQSEC1, NSD3, BMPR2, TCEAL4, CSRNP3, ATP6V0E2, CDIP1, EWSR1, GPM6B, RPL3, BCL2L2-PABPN1, CRTC1, PPP2R2B, ACTR1A, SIPA1L1, RGS7, MICOS10, ACTN4, AOPEP, ARL8B, SUPT16H, PDE4B, STOX2, SVIP, AGAP1, ADGRL3, BCAP31, ITSN2, SLC7A5, RAN, C12orf57, ATP6V1B2, GOLM1, CNDP1, NPAS3, TAOK3, FGFR2, RPS4X, CD47, PSMD13, ILK, COPE, CASKIN1, SLC20A2, GALNT17, SBNO1, SOD2, UBXN4, SIRT2, TMCC1, FRA10AC1, BIN1, IQCJ-SCHIP1, SCARB2, UBC, MGST1, TOMM7, MPHOSPH8, ANP32B, PAQR8, TNPO2, RPS10, ATP5MC1, BEX3, MADD, KMT2C, EFHD2, HNRNPDL, CHLSN, TSPAN5, HNRNPA1, ROGDI, TXN, EXOC7, TCEAL2, TMEM9, NPTX1, NFIX, PLEKHM2, DHCR24, ZMIZ1, DNM2, IGFBP5, CNBP, RPL28, GRK2, CLIC4, SDCCAG8, ATP6V1E1, NPLOC4, COX7B, TMEM248, XRCC6, PTPRD, PKP4, TOM1L2, TBC1D12, FASN, FLRT2, SSH2, C3, AHSA1, PI4KB, DDX6, CREB5, AP2A2, MRFAP1L1, ELAVL3, PXK, DTX3, DENND1A, SLC12A5, NEDD8, FNBP1, STAG2, MACROH2A1, IRF2BP2, PTN, MACF1, CDK19, PAK1, ARPP19, CCT3, SRP9, RPS12, KCTD2, PPP2CA, FRMD4B, CD74, EXOC6B, ABHD12, MEF2A, HINT1, CTTN, GALNT15, RAD23A, RNF13, RPS4Y1, IPO7, MZT2A, SMARCA4, PDZD2, HECTD1, CHD5, PRPF6, ARL6IP1, PRKCA, NBL1, DOCK3, PDZD4, NIPAL3, HLA-A, ATP5IF1, KIAA0513, FAIM2, TSC22D3, PRKACB, NFIA, TPT1, RAB18, ASPNAT, PER1, KIF3B, CHL1, LAMTOR1, PLCL1, TMEM258, DENND5A, CCSER1, IPO5, OLIG2, SQSTM1, MBOAT2, TJP1, NF1, ARIH1, PTGES3, TMEM151A, ATP1A3, NDFIP2, TECR, TMEM230, FHL1, RICTOR, BBX, PRH1, TUBB2A, SLC6A7, ATN1, WBP2, UNC13A, PSMB4, SSNA1, TMA7, NELFB, RAPGEF3, RDX, FRMD4A, ARID4B, TNRC6A, ADGRB2, FOXJ3, DSCAML1, LRIG1, BAZ2B, NME3, PGBD5, NDRG4, PSAP, NAT14, ENHO, TALDO1, TRIM28, SRRM2, HIGD1A, ZFTRAF1, CCND3, SLC2A1, DYNLL2, BSCL2, CCDC124, CBFA2T2, PIP4K2B, NEO1, PHACTR1, MAP2K2, SREBF2, CTSB, PHLDA3, CPT1C, EIF4G1, MAGI2, SRSF4, MICOS13, SCN3B, NUDT21, ALDH2, GPR37L1, RHOG, RPS15, SORBS1, UBQLN2, DCLK2, TUBB2B, TTLL7, RPL6, LRRC8A, PRDX1, SCG5, ANK2, SEC61A1, TPD52L2, TRIM44, PDE4D, ANK3, RGS4, PFKP, SH3D19, AUP1, BRWD1, SF3B1, RPL30, NCKAP1, ATP1B1, ANXA11, RPL7A, ZNF536, SUPT6H, TMSB4X, NFE2L2, ARFGAP2, HAPLN2, GOLGA7, RPL34, DICER1, RNASEK, THRA, YWHAZ, MARK3, CAP2, TOLLIP, APBB2, FBXL16, NDUFC1, BTF3, CHRM3, RRBP1, RAB14, PALM, C6orf89, DYNC1I1, TRIM2, EFHD1, JUND, PTMA, TNIK, LDB2, ELOVL5, ARHGAP26, ARHGAP23, ANKHD1, SND1, COMT, ADD3, SOX8, NFASC, CLIP3, CYP27A1, BCAS3, WDR83OS, SEC62, RPL36, MTPN, FAR1, CAPZA2, FUT8, DNAJC7, CAP1, ITCH, RPL37, POGZ, AP1B1, APMAP, TCEAL3, VSNL1, RPH3A, ZCCHC24, PKD1, SAFB, VMA21, TPRN, TSPYL1, CRYAB, MORF4L2, SRPK2, ZER1, MGST3, ERC1, LUC7L, ZKSCAN1, TMTC4, MPC1, DAD1, PRKN, RPLP0, RPL35A, FGFR3, CBX5, CADM4, ENO2, ANXA7, PSD, MOG, SCYL1, BAD, PACS2, VPS4A, CD99, ESYT2, RIMS2, NDUFA12, HSD17B4, RGL1, ANAPC5, SIRPA, SDHC, RPL13, RPS27A, TMEM259, ARNT2, MAP4, PLPP1, MAGED2, GNG7, PREPL, POU2F1, EIF4A2, HFM1, CSTPP1, RPL14, RPL18A, LRP1, ATXN10, CNTN1, RALGAPA1, ALKBH7, NPTXR, PYGB, NKAIN2, RAP1GAP, LRRC8B, ASPA, APLNR, NFIC, CERCAM, FOXP1, NENF, ROMO1, GPC5, SYNGR1, EPHB6, RPL31, CALM2, MTCH1, TAX1BP1, ALCAM, RYR3, COLGALT2, EIF1AX, SPINT2, STK25, NTM, WDR13, ELOB, CACNA1A, SCN1B, APC2, TAGLN2, SPIDR, SYNJ1, NUPR1, CORO2B, LTBP3, HPCAL1, MIF, NEMF, NDUFA5, RPL8, APOD, ARPC5, ATP6V1F, SLC44A1, POLR2I, HADHA, SNX3, ABLIM2, KIF5C, PTPRG, ZNF609, ZNHIT1, CHMP2A, FLOT1, GLUD1, COX7A2L, DUSP8, ATP5MK, PET100, DRAP1, CEND1, VIM, FBXW7, AZIN1, BEX2, RHOT1, LPAR1, DTNB, HRAS, SLC1A3, GJB1, RPS8, SLC44A2, SLC39A11, HECTD4, SAMD4B, KLC1, VPS35, DNAJC6, PCDH7, NRXN3, MICAL2, DNM3, SGTA, CLDND1, CHD4, RPS11, CPLX1, DYNLRB1, ADD1, HNRNPR, MT1E, MAST3, RHEB, NOP53, MFSD12, CARNS1, PLXNB1, AFF4, SMIM14, RDH11, RNF167, VWA1, COX5B, MT-CO1, CHCHD10, AQP1, ZBTB20, SPTAN1, NGEF, GSTP1, EPN2, MTUS1, HNRNPUL1, MTCL2, SELENOH, GPR37, GNAS, CDK17, EIF3J, ATP8A2, ASAP1, BRAF, RPS13, PPP2CB, NALCN, PRKAR2A, EHBP1, PPP2R1A, TBC1D5, VDAC3, MAP7, CCT8, TUBA1B, ACTB, ENPP2, SDC4, CD44, HHIP, PAFAH1B1, PJA2, NUDC, STMN4, SPRYD3, PHACTR3, JMJD1C, OST4, HIF1A, TMEM165, SCRG1, NDUFC2, SECISBP2L, PAFAH1B2, NEUROD2, ABAT, GABARAPL1, HNRNPD, STMN1, PLS3, RBFOX2, CANX, KIAA0232, KMT2A, MRPL28, MAPK8IP3, EMC10, SULT4A1, CREG2, VXN, CNDP2, TPD52, PNPLA6, ZFAND5, DHX30, TMEM144, PLP1, PTTG1IP, NLRP1, HDGF, ARFGAP1, SYT11, UBE2H, HSP90AB1, PDE1A, PMVK, UBA52, KIF13B, SLC48A1, MYLK, UBE3A, DCLK1, KDM4B, GFAP, DNAJC8, IL1RAPL1, SHISA5, SF3B2, APLP2, PLCD3, SEZ6L2, SV2A, FBXW5, C11orf58, HEPN1, IL6ST, KIF1C, SPOCK2, MT-CO2, SARAF, ACO2, TENM2, RPL9, ERH, CCDC92, RNF130, NONO, PPP1R1B, C10orf90, CALY, RPS26, HSPE1, C1orf122, GRID2, MRPL20, ACYP2, AGBL4, ANKIB1, SEMA4D, TRPM3, NRDC, IGFBP7, LIMCH1, ABI2, MRPS21, MYO18A, PCBP1, RPL17, CSRP1, MEF2C, DPYSL3, PUF60, SHROOM1, TXNIP, KIFAP3, ARL2, AGT, SLIT1, CSNK2A1, NAP1L3, SCD5, HMGB1, MAL, MYO6, DIRAS1, CTXN1, HSPA9, EIF3I, ANP32A, LHPP, RBM25, SDC3, CDC42EP1, GNB1, RPL26, SYNPO, PSMB1, GLG1, LONP2, SH3PXD2A, GUK1, GRM3, HTRA1, MRTFA, ST13, ASPH, MMP24OS, NDUFB8, PPP3CB, ATP2B2, RO60, GSTO1, ANKS1B, SCN2B, NLGN2, CAMK2B, NDUFS5, RPRD2, AP3D1, FXYD1, UBR3, WSB1, NDUFAF8, PRXL2A, AEBP1, TOMM20, RPRD1A, CNP, FTL, SUMO3, FXYD7, DPYSL5, SERP1, OLFM1, EEF1G, ARHGDIA, FARP1, RRAGA, TNK2, RAB10, ATP2A2, CELF2, NDUFA13, NKX6-2, RPS19BP1, SHTN1, NCOR1, NDUFV3, TMEM130, POLR2E, SLCO1A2, DMD, DDX5, LANCL1, GABRD, OTUB1, DCTN1, NDUFA2, GAB2, BRI3BP, NUCKS1, PIN1, CLCN3, FAXDC2, HNRNPK, ABR, HLA-E, RPS15A, ABL1, TSPAN7, FAM131A, PTOV1, ATP5F1D, TYRO3, SPTBN1, H3-3B, CTNNA3, MICAL3, RPS6, TCP1, RPS28, PPDPF, NAV1, LUC7L3, CLU, SYP, CDC50A, TPPP3, RAB3C, RPL18, HNRNPA3, AKAP6, ABLIM1, PTPN11, NDUFS8, SAR1B, TMEM9B, RNF208, CERS2, DNM1L, HNRNPU, STAT3, GABRB2, RNASE1, MYL12B, PURA, CTIF, PTPRN, CX3CL1, NALF1, PNMA8B, SAT2, ASTN2, ATXN2, PPP1R7, TTYH1, OTUD7B, STX12, PIP4K2A, UBL5, TPP1, CDS2, ARLN, S100A6, NDUFS2, SCRN1, DDRGK1, UBE2D3, TRIM9, AHCYL1, GRIA1, ATG13, PRKACA, SLC22A23, GPHN, RNPS1, KPNA6, SOD1, MAML2, YWHAE, BEX1, OGDH, PPP1CB, RPL23, MYO1D, GADD45GIP1, PAK3, CA2, HOOK3, SNAP25, MYO10, COX7A1, SPPL3, FADS2, PLD3, RPL13A, ABCA2, LDLRAD4, ANGPTL4, ARPP21, WNK1, ZC3H13, BCAR1, MAP1LC3B, DAB1, CCNY, SCOC, OPALIN, GABARAPL2, GRHPR, SNCA, NCALD, HLA-B, NECAB1, TPST1, IP6K2, LPGAT1, IST1, RALY, UGT8, RYR2, EIF4G3, RPS3, DLG2, ENDOD1, FAM107B, EDF1, AKAP11, BSN, ADORA1, RPS14, ATP8A1, ARID1A, HGS, WASL, ZFAND3, ACTG1, EEF1A1, CACNA2D1, EIF4A1, ITFG1, MT-ND3, XRCC5, STK39, CADM3, RPS23, ADGRG1, RCAN2, SDF4, RUNDC3A, ALDOC, MBOAT7, RPS10-NUDT3, TIMP2, PLEKHB1, C14orf132, ACAP3, NACAD, UBE2G2, CLNS1A, UBE2D2, C9orf78, TAF10, UBE2E2, TPM4, DDIT4, SLC1A2, MZT2B, ERBIN, TBL1XR1, ACTN1, SBF2, FKBP2, TCF4, RNF220, SLC6A8, AKAP8L, CYCS, PPIG, LAPTM5, MT2A, MED15, ALKBH5, GRB2, PI4KA, DAG1, ATP5MC2, RPL19, NDUFA3, RERE, IPO13, UNC5C, EPB41L2, COX4I1, PSEN1, SMG7, NDUFS7, RASGRF2, INA, PLEKHH1, RAB21, PPP6R2, PPP3CA, PRKAR1B, INF2, PPP6R3, SELENOK, RPL41, ITM2C, ARF5, NCAM1, CSNK1E, PHYHIP, HAGH, NUCB1, FMNL2, SRCIN1, SNRNP70, JAM3, RAD21, MBD5, API5, RPL27A, MCF2L, FAM107A, BAALC, KIFC2, CLASP1, VPS53, UBXN1, MTURN, ANAPC11, UBTF, S100A13, ATL1, NFKBIA, MT1G, SEMA4C, PLEC, ACSL3, FIS1, FXYD6, ARL8A, KHDRBS1, USP47, NME1, MAPK8IP1, CLSTN1, APBB1, DOCK10, R3HDM1, SMAP2, PMP22, SERPINE2, CAMK2N1, PRPF8, ECHS1, USP54, ARF1, DYSF, EEF1B2, ATP6V1G1, HSPA1B, NDFIP1, FHIT, NUCLEOLIN, SOX10, HBA2, NTRK3, ERBB3, BICD1, TMEM160, TM9SF2, DLGAP4, RFFL, MAPK3, NAV2, TMEM178B, IFT43, FAF1, TMX4, LIPA, MORF4L1, OSBP2, MYL6, GPBP1, RPL12, RPS16, ERMN, POLR2L, ATXN7L3B, RNF11, LYNX1, PARK7, STOML1, GNAI1, IGSF21, PSME3IP1, UQCR10, CDK13, FAM217B, PSIP1, SIK3, CALR, RPL11, SEC11C, SPOCK1, TMEM219, HS6ST3, PRKCSH, SPCS1, CHKA, KRTCAP2, TMEM151B, PSD2, CLTB, TSPYL2, CACNG8, PTPRZ1, KAZN, STAU2, PAQR6, CACYBP, FKBP8, GRIPAP1, STX1A, KLHL5, COMMD6, ARHGAP5, FBXO44, SLC22A17, SERPINB6, SCAND1, GRM5, HCFC1R1, CAMK1D, ENAH, ECE1, LUC7L2, TMEM14C, C1orf115, PRMT2, DIXDC1, LRP4, SREBF1, ATXN1, ZHX3, TRIM8, CCK, DPP7, SLC39A10, RAB2A, RPS27, RANGAP1, NPM1, RPL38, EIF1, PMP2, PFKL, REEP3, LRRTM4, N4BP2L2, EEIG1, SH3BGRL3, ATP5PD, RPL4, CDIPT, CST3, ATP6V0A1, DDR1, SUN2, HSPA13, USP11, MID1IP1, KALRN, PSMB2, NDUFS1, SNX29, LRPAP1, RPS19, RPS3A, MAPK1, LITAF, SELENOW, TMEM132A, SCG3, RPS24, RPL29, STMN3, MOBP, ATG7, ATCAY, KIF1A, TNRC6C, BTBD9, SPTLC2, RAB11FIP4, ADAP1, GIPC1, OAT, UBE2L3, PCDHA1, PLXND1, RPS7, ABCA3, MICU1, SEMA3B, MRPL41, VGLL4, AHNAK, RPL36A, ATOX1, MRTFB, SMG5, CCP110, CRIP2, FOXK2, BNIP3, SUB1, RCAN1, CELF1, NDUFB6, MYO9B, NAP1L4, CLSTN3, CYC1, ZSCAN18, NDUFV2, RPL5, SRI, JADE2, PTK2, AK5, RPS17, RPL24, HSBP1, SH3GLB2, GAS6, VDAC1, CPLX2, APLP1, IFITM3, RPS5, RPS25, NUAK1, NDUFB10, DACT3, AP2M1, DPYD, ITSN1, RABL6, GUCY1B1, RPL32, SNCB, TAPBP, AP2B1, MAPRE2, CLIP2, PLXDC2, FAM219A, KCNB1, SPCS2, MAZ, SHISA4, MARCKSL1, PPFIA2, PCSK1N, TSC22D1, NDRG2, HADHB, BACE1, UQCRH, CAPZB, RPL10A, DHFR, NAA10, MAP3K5, TOP2B, NSG2, SSR4, BSG, PHPT1, TUBB4A, PEG3, MXI1, VCP, ENC1, HP1BP3, SMIM29, TMEM59, PLAAT3, METTL26, PNMA8A, EEF1D, CBR1, ARHGEF7, NAP1L1, PRNP, LINGO1, PCDH9, OS9, ARHGAP1, NPDC1, NRXN2, RAP1GDS1, TRMT112, PDXK, TECPR2, POLR2F, HSPD1, GNG3, CLCN6, PHF20, DPP6, ZNF706, ITPK1, RABEP1, ADGRL1, PLCB1, HTT, SMARCA5, DOHH, CLASP2, PCDHGA1, WIPF2, C18orf32, ARPC4, COBL, MRAS, AIP, MED13L, LMBRD1, UBE2V2, NDUFS3, RPL7, TXNL1, TBCD, SH3GL3, BRSK2, CDH20, CYFIP2, SPP1, TTYH2, CKAP5, ILF3, RTF1, GABARAP, RPL23A, SLC8A2, RHOBTB3, CTDNEP1, RACK1, IFITM2, KNDC1, GAMT, MAG, HES6
